Paper: PMC8579680
Gene lists read by software from the paper's tables and supplementary files (Rummagene). Names were converted to human gene symbols, whatever the organism studied; row order is not kept.

Column: 40246_2021_Article_366.nxml--Dataset
Caption: We have enlisted the top 10 most important genes in Table **4**  Top 10 genes selected by RSGSA from D1 datasetTCF7TPM4ACTBDARS1DLSTFAUITGB4PSMB2PPP3CBEIF4G2
Genes (6): ACKR2, CENPX, DIO2, DIO3, MAB21L3, UBA7

Column: 40246_2021_Article_366.nxml--Gene_symbol
Caption: We have enlisted the top 10 most important genes in Table **4**  Top 10 genes selected by RSGSA from D1 datasetTCF7TPM4ACTBDARS1DLSTFAUITGB4PSMB2PPP3CBEIF4G2
Genes (10): ACTB, DARS1, DLST, EIF4G2, FAU, ITGB4, PPP3CB, PSMB2, TCF7, TPM4
